Paper: PMC13545807
Gene lists read by software from the paper's tables and supplementary files (Rummagene). Names were converted to human gene symbols, whatever the organism studied; row order is not kept.

Column: v1.xml-Table_1-Target
Genes (5): CD276 CD70 DLL3 ERBB2 GPC2

Column: v1.xml-Table_3-Target
Genes (6): CD276 ERBB2 FGFR4 GPC3 GPNMB KLRK1
